Paper: PMC6386217
Source: Rummagene, which extracts columns of genes from supplementary tables. Genes are given as human symbols even where the study used another organism, and not in the table's order.

Column: MSB-15-e8557-s003.xlsx-Sheet1-Appendix_Table_S2_Table_of_marker_genes_associated_with_each_factor_obtained_from_the_human_glioma_surgical_specimen
Caption: processes like translation, cell cycle, and stress response (Figs 3C and D, and EV4, **Appendix Table S2**)  Appendix Table S2  Click here for additional data file
Genes (47): SCG2, ELAVL2, NHLH1, PAK3, ATCAY, LHX1, STK32B, DDC, MATN4, CLCF1, BCL11B, KLHL35, NEUROD4, ATRNL1, LHX5, SYT4, PLPPR1, KCNT2, STMN2, GATA3, DES, TAGLN3, HOXC9, VGF, NSG2, NSG1, MYT1, WASF1, ARX, GABRB3, DLX2, SRRM4, DCX, TTC9B, NNAT, NPPA, POSTN, MLLT11, SCRT2, INSM1, CRABP1, ELAVL4, PCSK2, RCOR2, CD24, DLX1, ACTL6B

Column: MSB-15-e8557-s003.xlsx-Sheet1-Unnamed_1
Caption: processes like translation, cell cycle, and stress response (Figs 3C and D, and EV4, **Appendix Table S2**)  Appendix Table S2  Click here for additional data file
Genes (50): RPL7A, IFI35, RPS13, ASAH2B, RPS23, UPRT, GALT, RPL29, RPL21, RPS15A, MED31, RPS24, STN1, SLX9, RPS7, RPL37, RPS27, NHSL2, RPL41, RPS12, RPL22, RPS17, RPL28, RPL31, RPS27A, RPL13, COPZ2, HS1BP3, RPL34, H4C11, RPL36A, RPS18, RPS4X, SWI5, RPL27A, RPS2, RPL35, DHRS4, DUSP23, EFNA4, RPL12, RPL11, RPL38, RPL37A, RPL32, RPS3A, RPS14, RPL7, ANKRD65, RPL26

Column: MSB-15-e8557-s003.xlsx-Sheet1-Unnamed_2
Caption: processes like translation, cell cycle, and stress response (Figs 3C and D, and EV4, **Appendix Table S2**)  Appendix Table S2  Click here for additional data file
Genes (49): FBXO39, EGR2, HSPA6, EGR1, RND1, BTBD19, MNX1, MXD1, TCIM, IQCN, LSMEM1, DNAJB1, DUSP10, RP1L1, FOS, EIF4A1, NUP210L, SRRM5, SLC17A8, PTX3, CMKLR2, BORCS6, ENTPD7, ZFAND2A, FOXA3, JUN, VGLL2, ASB7, HEXIM1, C1orf216, SEPTIN14, GSTT2B, RTL5, AJUBA, ZNF563, HSPA1L, CA7, SIX4, ELF3, H3C13, IER2, HSPA1B, ELFN2, ZNF485, ANKRD34A, FOSB, MOCOS, POLG2, NUAK2

Column: MSB-15-e8557-s003.xlsx-Sheet1-Unnamed_3
Caption: processes like translation, cell cycle, and stress response (Figs 3C and D, and EV4, **Appendix Table S2**)  Appendix Table S2  Click here for additional data file
Genes (50): IFI27, ANGPT2, CLDN5, VWF, FLT4, ROBO4, MYCT1, CLEC14A, ADGRL4, ATP10A, ECSCR, SLC52A3, LIMS2, ERG, FAM124B, PRSS3, SEMA3G, CYYR1, TM4SF18, SRARP, CAVIN2, CA4, BTNL9, TNFRSF10D, DLL4, IGFBP3, TIE1, SLC38A5, DIPK2B, ADCY4, MMRN2, EDN3, DPEP1, SOX18, GIMAP7, SPINK8, SOX17, HMCN1, ITM2A, BCL6B, EMCN, TGM2, ABCG2, STC1, KDR, CDH5, FLT1, ABCB1, IGFBP1, RUNDC3B

Column: MSB-15-e8557-s003.xlsx-Sheet1-Unnamed_4
Caption: processes like translation, cell cycle, and stress response (Figs 3C and D, and EV4, **Appendix Table S2**)  Appendix Table S2  Click here for additional data file
Genes (50): MOG, TMEM144, GJB1, CLDN11, FA2H, SRCIN1, BOK, FOLH1, TMEM125, APOD, LMTK1, MAG, CNTN2, IP6K3, FAM124A, ANKS1B, NINJ2, SOX10, CRYAB, KCNK1, CNP, ERMN, HAPLN2, ENPP2, MOBP, CARNS1, KLK6, MBP, MYRF, MAL, UGT8, SFRP1, PI16, ADAP1, S100A1, VSTM2B, AK5, OPALIN, NKX6-2, CNDP1, TF, SPOCK3, LGI3, EDIL3, BCAS1, PLP1, TPPP, CNTNAP4, TMEM235, PTGDS

Column: MSB-15-e8557-s003.xlsx-Sheet1-Unnamed_5
Caption: processes like translation, cell cycle, and stress response (Figs 3C and D, and EV4, **Appendix Table S2**)  Appendix Table S2  Click here for additional data file
Genes (50): HMMR, TPX2, SGO1, CKAP2L, TTK, NEK2, CENPA, CENPU, UBE2C, GTSE1, BIRC5, TACC3, NUF2, DLGAP5, CDC20, TOP2A, CDCA8, NMU, FOXM1, HJURP, CCNA2, ASPM, CDCA3, CCNB2, NCAPH, KIF4A, KNL1, PBK, KIF2C, TROAP, SPC25, CCNB1, CENPE, AURKB, CDKN3, PIMREG, KIF20A, NCAPG, CDK1, PRC1, RRM2, POC1A, SKA3, IQGAP3, CENPF, CENPK, NUSAP1, MKI67, TYMS, RAD51AP1

Column: MSB-15-e8557-s003.xlsx-Sheet1-Unnamed_6
Caption: processes like translation, cell cycle, and stress response (Figs 3C and D, and EV4, **Appendix Table S2**)  Appendix Table S2  Click here for additional data file
Genes (48): PTK6, DIRAS3, KDM4D, MSMP, DET1, PNLIPRP1, PTPN5, HPR, HRH1, GAP43, STAC, HOXA6, TMEM100, MCHR1, HMGA2, GLS2, HTR4, ALDH1A3, CACNG4, ACADL, HABP2, CIMIP5, GNL3L, DNAI7, C2CD4A, TMT1B, DNAH2, PCDHA3, SFRP4, TNN, MASP2, NRG4, WFDC1, BMP8B, RIMS4, DEPDC4, SPOCD1, ULBP1, APCDD1L, NOS2, CITED1, MARCHF10, ADAM19, TMOD1, BBS12, CYP3A5, GPR75, EFCAB3

Column: MSB-15-e8557-s003.xlsx-Sheet1-Unnamed_7
Caption: processes like translation, cell cycle, and stress response (Figs 3C and D, and EV4, **Appendix Table S2**)  Appendix Table S2  Click here for additional data file
Genes (50): CST4, ENHO, NAT2, ITM2C, WDR88, ACOT1, CXCL14, CLU, PPP1R1B, PYGM, MYBPC1, RPE65, CST5, AQP4, CST1, MB, KCNJ16, AGT, LHFPL1, CST3, WNT7A, APOE, SPARCL1, NTSR2, HPN, SPX, ALDOC, LRRC3B, GMPR, FAM180B, RIIAD1, BRINP1, PPP1R1A, TMPRSS3, CPNE6, CABCOCO1, SOD3, SLC44A3, SLC25A48, LIX1, RAB37, SH2B2, ARSF, OXTR, CFAP126, CST2, POU2AF3, FGGY, FAM131C, DDIT4L

Column: MSB-15-e8557-s003.xlsx-Sheet1-Unnamed_8
Caption: processes like translation, cell cycle, and stress response (Figs 3C and D, and EV4, **Appendix Table S2**)  Appendix Table S2  Click here for additional data file
Genes (50): OTOA, SH3BGRL3, LGALS9, LIMS3, BIRC7, FCER1G, COXFA4L3, AVPI1, CDKN2A, SPP1, VSIG4, FUOM, TREM2, CPM, LY96, IL1R2, CAPG, FABP5, LYZ, SLC7A7, ACP5, CHIT1, S100A11, MS4A4A, UCP2, RAC2, RAB42, FBP1, SLPI, DPP4, PLA2G7, HCST, SLC31A2, S100A8, SQOR, SNCA, TYMP, GPAT3, MMP9, MYOZ1, GPNMB, APOC1, FTL, VAMP8, S100A4, HPGDS, FABP3, CD163, S100A9, GLDN

Column: MSB-15-e8557-s003.xlsx-Sheet1-Unnamed_9
Caption: processes like translation, cell cycle, and stress response (Figs 3C and D, and EV4, **Appendix Table S2**)  Appendix Table S2  Click here for additional data file
Genes (47): MAK, GOLGA8R, SPDYE1, ALG1L2, ZBP1, PCDHGA5, ZIM2, DCAF4L1, CRACD, EPB42, ZNF624, HNRNPCL4, GOLGA6L7, STEAP4, CSMD1, AIPL1, MKRN2OS, ASB14, FRMPD1, CCDC39, PAPPA, PKD2L2, RGPD5, CORIN, PRR4, GLB1L2, PCDHB3, EIF2S3B, SCN7A, MYH7, KRABD2, TET1, SPATA9, MRAP, FRRS1, RTP5, SNTG1, EPHA5, SOX5, OPCML, KCNMB2, SIGLEC15, MAS1, C11orf52, ASIC4, SULT2A1, ZFP37

Column: MSB-15-e8557-s003.xlsx-Sheet1-Unnamed_10
Caption: processes like translation, cell cycle, and stress response (Figs 3C and D, and EV4, **Appendix Table S2**)  Appendix Table S2  Click here for additional data file
Genes (50): CYSLTR2, RERGL, GJA4, FAM162B, ABCC9, CYP1B1, RNF152, TAGLN, CCDC3, EDNRA, IGF2, LAMC3, SYNPO2, FHL5, FOXS1, COL9A1, DCN, COL3A1, COXFA4L2, MGP, TPM2, PRELP, HIGD1B, PRKG1, ASPN, KCNE4, COLEC12, CD248, SLC38A11, ISLR, MYL9, TRPC6, COL1A1, COL1A2, LUM, PLXDC1, PDGFRB, FRZB, BGN, SMOC2, ENPEP, C7, GUCY1A1, ACTA2, CSAG1, PLAC9, KCNS3, NODAL, MXRA5, RGS5

Column: MSB-15-e8557-s003.xlsx-Sheet1-Unnamed_11
Caption: processes like translation, cell cycle, and stress response (Figs 3C and D, and EV4, **Appendix Table S2**)  Appendix Table S2  Click here for additional data file
Genes (50): GRAMD2A, IGFN1, PITX1, LAMA1, FMO2, COL27A1, ELN, PLXNA4, IGSF3, NSMF, DAPK1, INSYN2A, SYCE3, KCNA2, CYP4F3, SLC14A1, KIAA1671, ADCY2, ARHGEF4, ADGRA3, SLC29A2, GRM5, LFNG, COL28A1, ENTREP1, RTN4R, PLIN1, DISP3, HSF4, COL5A3, RYR3, PCSK4, MINDY4, CFAP70, ADAM11, PRODH, PLXNB1, NGEF, TMEM240, EPS8L2, HEPH, ANO8, MCOLN3, COL16A1, ACSL6, FAM167B, FGFR3, GABRB1, APC2, ENDOU

Column: MSB-15-e8557-s003.xlsx-Sheet1-Unnamed_12
Caption: processes like translation, cell cycle, and stress response (Figs 3C and D, and EV4, **Appendix Table S2**)  Appendix Table S2  Click here for additional data file
Genes (50): LINGO1, ZDHHC22, CDH13, PDGFRA, HPCA, USP43, ZNF74, FERMT1, BEST3, PLAAT1, CHRNA4, LAMB3, SCGB2B2, FBN3, TFAP2B, KCTD14, COL20A1, FGD3, MLN, SLC5A12, SCX, OLIG2, JPH3, ASXL3, VIPR2, LRRC4C, OLIG1, PFAS, DLL3, PRMT8, MUC12, ENO4, TIPIN, ACKR1, GABRE, ALOX12B, ANO4, RSPH9, VAX2, CREB3L1, PIWIL4, SIX6, C8orf48, GSG1L, SLIT1, LPIN3, KCNH2, MAMDC2, NKAIN4, CCDC178

Column: MSB-15-e8557-s003.xlsx-Sheet1-Unnamed_13
Caption: processes like translation, cell cycle, and stress response (Figs 3C and D, and EV4, **Appendix Table S2**)  Appendix Table S2  Click here for additional data file
Genes (49): C3, HLA-DQB2, CYBB, ADAM28, RGS1, APBB1IP, LILRB4, WDFY4, PTPRC, TNF, CCR1, HLA-DRB5, LY86, C1QA, CCL3L3, C1QC, C5AR1, PLD4, CX3CR1, HCK, IRF8, EBI3, SAMSN1, C3AR1, CCL3, IL1RN, CD84, CLEC7A, P2RY12, FYB1, TMEM119, OSM, OLR1, DUSP2, PLEK, CH25H, IER3, CCL4L2, CCL4, SLC2A5, IL1B, FOLR2, FCGR1A, GPR34, FCGR2A, CD86, SIGLEC8, FCGR3A, MS4A6A
